Paper: PMC7659166
Gene lists read by software from the paper's tables and supplementary files (Rummagene). Names were converted to human gene symbols, whatever the organism studied; row order is not kept.

Column: 12882_2020_2142_MOESM1_ESM.xlsx-Location-Symbol
Caption: Additional file 1
Genes (894): A1CF, AADACL3, AARS1, AARS2, AARSD1, AATF, ABCA6, ABCB6, ABCC9, ABCD2, ABCF1, ABCG1, ABHD4, ABO, ABRACL, ACAA2, ACAD10, ACAD8, ACADVL, ACO2, ACOX1, ACP2, ACSF3, ACSM2A, ACSM5, ACSM6, ACTA2, ACTN4, ADGRE3, ADGRF3, ADGRL3, ADH1B, ADPRS, AEBP2, AGBL2, AGMO, AGT, AGTRAP, AHCYL2, AIF1L, AIFM1, AIP, AKR1A1, AKR7A3, AKT3, ALCAM, ALDH18A1, ALDH3A1, ALDH4A1, ALDH7A1, ALDH8A1, AMACR, AMBP, AMD1, ANAPC2, ANKDD1B, ANKRD7, ANKS4B, ANLN, ANO1, ANXA3, AP1S1, AP4S1, APEX1, APOC2, APOC3, APOE, APOH, ARGFX, ARGLU1, ARHGAP44, ARL17A, ARL2, ARL4A, ARSB, ARVCF, ASAP2, ASL, ASMTL, ASPN, ATAD3C, ATF7IP2, ATG4A, ATP12A, ATP6V0A1, ATP8B2, ATXN7L2, B4GALT6, BAG5, BAIAP2L1, BANF2, BCL2L2, BCL7C, BCS1L, BGN, BHMT, BHMT2, BIN1, BLVRA, BPIFB3, BPTF, BRD9, BRMS1, BUB1B, C18orf54, C1orf21, C2orf76, C4A, C5, C6orf163, C9orf72, C9orf78, CA11, CAB39L, CABCOCO1, CADM4, CALR, CAMK1G, CAMTA1, CAPN13, CAPN14, CARD10, CARF, CASP12, CASQ2, CAT, CCDC12, CCDC181, CCDC51, CCDC7, CCDC9, CCNP, CCR1, CD177, CD200, CD28, CD2BP2, CD34, CD55, CD68, CD8B, CDA, CDCP1, CDH13, CDH2, CDH9, CDHR2, CDK11A, CDKL1, CDO1, CEACAM5, CEP164, CES2, CFAP46, CFI, CGNL1, CHAD, CHAF1B, CHMP2A, CHMP6, CLCA2, CLCN4, CLDN2, CLDN22, CLDN6, CLDN8, CLPTM1L, CLRN3, CLSTN3, CLTRN, CNDP2, CNOT6L, CNTNAP5, COBLL1, COL12A1, COL8A1, COX20, COX8C, CPEB3, CPLANE1, CPN2, CPT2, CRELD1, CRYAA, CTDSPL, CTRC, CTSA, CTSB, CTSH, CTSK, CTSZ, CUEDC2, CXADR, CXCL1, CXXC1, CYP11B1, CYP24A1, CYP2B6, CYP2J2, CYP8B1, DAB2, DCHS1, DCUN1D3, DDO, DDRGK1, DDX11, DDX41, DHCR7, DHODH, DHRS7, DHX38, DKK3, DMC1, DMD, DNAI4, DNAJB11, DNAJB9, DNM1, DNPH1, DOCK9, DOK4, DPEP1, DPP3, DRC4, DTNBP1, DTWD1, DUS3L, DVL3, DYNLT2B, ECH1, ECRG4, EDNRA, EFTUD2, EHHADH, EIF6, ELOVL7, ENAM, ENGASE, ENPP1, ENPP2, ENPP3, ENTPD5, EOLA2, EPB41L4B, EPB41L5, EPHA7, ERCC6L, ERI3, ERP29, ETFB, ETFDH, EXOSC8, EXPH5, EZR, F11, FABP5, FAM110B, FAM169A, FAM20C, FAM221A, FAM50B, FAP, FARSA, FBL, FBLN5, FBXL5, FBXO16, FBXO25, FBXW4, FCAMR, FCN3, FDPS, FER, FGD5, FGFR4, FGL2, FHIP1A, FKBP14, FKBP6, FLG2, FNBP4, FOXN3, FOXRED1, FRAS1, FREM1, FRG1, FRMD6, FRY, FSCB, FTSJ3, FUCA2, GAB1, GABRA2, GABRA4, GADD45A, GADL1, GALE, GALNT2, GAS2L3, GAS6, GATA3, GATD3, GATM, GDPD3, GGT1, GIMAP5, GJB2, GLB1L, GLMP, GLUD1, GMPPB, GOLGA2, GPAT4, GPATCH4, GPC6, GPD1, GPNMB, GPRC5B, GPT2, GPX1, GPX3, GPX8, GRAPL, GSDME, GSTM3, GTF2F1, GTSF1, GUSB, H1-10, HAVCR1, HAVCR2, HDGFL3, HFE, HHLA2, HIRIP3, HJV, HKDC1, HMGCL, HMOX1, HNF1A, HNRNPD, HNRNPUL2, HOXD8, HSD17B11, HSD17B4, HSD17B8, HSP90B1, HYOU1, IFI44L, IFI6, IFNLR1, IFT54, IFT74, IGF2BP1, IGFBP3, IGSF10, IKBKE, IL17RB, IL2RA, ILDR2, INPP5J, IQUB, IRAG2, ISLR, ISM1, ITFG2, IZUMO1, JUP, KCNAB2, KCND3, KCNJ8, KCNS1, KCNS3, KCTD12, KDELR3, KHK, KIAA1191, KIF2A, KIT, KLC4, KLF12, KLF13, KLHDC1, KNG1, KPNA5, KRT37, KRT6A, KRTAP4-6, LACC1, LAP3, LDOC1, LEKR1, LETM1, LGALS14, LGALS2, LGMN, LGR5, LHX4, LIFR, LMO3, LOC102724197, LONP1, LPL, LRCH3, LRP2, LRPAP1, LRRC39, LRRC61, LRRFIP1, LSAMP, MAL, MAOA, MAOB, MAP3K13, MAP4K3, MAP7D2, MBNL2, MDH1, MDM4, METTL24, MFAP5, MFGE8, MGST2, MISP, MLEC, MOCS1, MORC3, MOXD1, MRM3, MRPL41, MRPS26, MSANTD3, MSH4, MSTN, MTHFS, MTMR10, MTTP, MUC3A, MVD, MVP, MX2, MYD88, MYDGF, MYL9, MYLK4, MYO15B, MYO1F, MYOM1, MYOM2, NAGK, NANS, NAP1L2, NAP1L4, NAPSA, NARS1, NAT8, NAT9, NDFIP2, NDN, NDUFA2, NDUFAF1, NDUFS2, NEBL, NEK5, NEU1, NEXMIF, NGEF, NHERF1, NOM1, NPHS1, NPIPB15, NPL, NPLOC4, NPY1R, NPY5R, NR3C2, NUAK1, NUAK2, NUBP1, NUCB1, NUDC, NUDT9, NUP214, ODAD1, OGDH, OGDHL, OGFR, OGT, OLFML1, OPHN1, OR10G7, OR10K2, OR1D2, OR2F2, OR51G2, OR5M10, OR9Q1, OS9, P2RX4, P2RY14, PAGE3, PARP1, PARP10, PARVB, PAWR, PC, PCCB, PCGF5, PCK1, PCP4L1, PDE5A, PDE7B, PDE8B, PDIA6, PDSS1, PDZK1, PDZK1IP1, PEAK1, PEPD, PEX5, PFKFB2, PGAP1, PGBD2, PHB1, PHF21A, PHGDH, PHYKPL, PIGR, PIK3C2G, PIK3R6, PIN4, PKHD1L1, PKLR, PLA1A, PLBD1, PLD2, PLEC, PLIN2, PLIN4, PLN, PLOD1, PLPPR1, PLXNC1, PMPCA, PMVK, PNMA2, PNMA6A, POGK, POGZ, POMGNT1, PON1, POR, PPARGC1A, PPFIA2, PPP1R3C, PRAME, PRDM5, PRDX5, PRELP, PRKAR2B, PROP1, PROS1, PRPF4, PRRC2B, PRRG4, PRSS2, PRSS23, PRSS50, PSAT1, PSMB10, PSMB7, PSMC3, PSMC4, PSMD14, PSMD2, PTBP3, PTGER3, PTPA, PUF60, PWWP3B, QDPR, QPRT, RAB24, RAB29, RAPGEF5, RARB, RARG, RASAL3, RASL11A, RASL11B, RASSF3, RASSF9, RBM12, RBMY1A1, RBP5, RCAN2, RCAN3, RCBTB1, RCCD1, RCN1, RCOR3, RD3, RDH11, RENBP, RESF1, RETSAT, REV3L, RFTN2, RFX3, RFXAP, RGS3, RHBDL1, RHOBTB2, RHOBTB3, RHOC, RIBC1, RILPL2, RIOK2, RIPOR3, RIPPLY1, RLN2, RMDN3, RMI1, RNF128, RNF133, RNF148, RNF157, RNF182, RNF186, RNF24, RNF40, RPL27A, RPN1, RPUSD4, RRBP1, RSAD2, RTCB, RUVBL2, S100A6, SACK1G, SAMD15, SAMM50, SANBR, SART1, SAT2, SAXO2, SBSPON, SCAI, SCARA3, SCLY, SCN10A, SCN2A, SCNN1B, SCRN2, SDC1, SDC2, SDF2, SDF2L1, SDF4, SDSL, SEC22A, SEMA3B, SEMA6D, SENP7, SERPINE2, SERPINF2, SH2D1B, SH3BP5, SH3GL1, SHMT1, SIL1, SINHCAF, SIRT7, SLC12A7, SLC13A1, SLC13A3, SLC15A1, SLC15A4, SLC16A1, SLC16A2, SLC16A4, SLC16A9, SLC17A5, SLC1A1, SLC1A7, SLC20A1, SLC22A11, SLC22A13, SLC22A15, SLC22A6, SLC22A7, SLC25A20, SLC26A7, SLC27A2, SLC28A1, SLC28A2, SLC2A2, SLC31A1, SLC35A2, SLC35F1, SLC35F2, SLC37A4, SLC38A1, SLC38A2, SLC39A11, SLC39A14, SLC39A5, SLC39A7, SLC3A2, SLC41A1, SLC4A11, SLC4A4, SLC51A, SLC5A10, SLC5A2, SLC5A6, SLC5A9, SLC6A19, SLC6A6, SMAD7, SMCHD1, SMIM24, SMIM8, SMOC2, SNRK, SNX16, SNX25, SOD1, SP100, SPAG5, SPANXN3, SPDYA, SPINK1, SPIRE1, SPMIP10, SPSB4, SPTBN1, SREBF1, SRP19, SRPRB, SRR, SSBP2, STAP2, STARD13, STAT6, STC2, STK16, STK32A, STX17, STX4, STXBP2, SUCLG1, SUCNR1, SULF2, SULT1C4, SULT4A1, SUMF2, SUPT5H, SUPT6H, SURF4, SURF6, SYCE2, SYN2, TACC1, TAF15, TBC1D8, TBL1Y, TBX3, TCF4, TCN2, TDP2, TEKT1, TET2, TEX52, TFAP2A, TFB2M, TGM5, THOC5, TIMM13, TIMP2, TINAG, TLCD5, TLL1, TLL2, TLR2, TM4SF5, TM7SF3, TMC4, TMED9, TMEM116, TMEM150B, TMEM176A, TMEM212, TMEM245, TMEM252, TMEM31, TMEM62, TMEM9, TMSB4X, TMT1B, TNC, TNIK, TOP1MT, TPCN2, TPD52L1, TPP1, TRAF3IP3, TRERF1, TRIB2, TRIM14, TRIM41, TRIM44, TSFM, TSPAN1, TSPAN11, TSPYL1, TSR2, TTC22, TTYH3, TUBAL3, TUFM, TUFT1, TUG1, TXLNB, TXNRD2, U2AF1L4, U2SURP, UBL5, UBXN1, UBXN11, UGP2, UGT2A3, UGT3A1, UGT3A2, ULK4, USE1, USH1C, USP25, USP5, USP53, UTP3, VAT1L, VCP, VNN1, VTN, WAC, WBP1L, WDR4, WDR43, WNK4, WTIP, XRRA1, YDJC, ZBTB1, ZDHHC2, ZDHHC3, ZFP2, ZFP36L2, ZFY, ZIC1, ZNF107, ZNF208, ZNF254, ZNF257, ZNF266, ZNF286A, ZNF292, ZNF334, ZNF385D, ZNF429, ZNF43, ZNF439, ZNF492, ZNF493, ZNF514, ZNF556, ZNF587, ZNF669, ZNF676, ZNF69, ZNF711, ZNF713, ZNF724, ZNF749, ZNF778, ZNF792, ZNF816, ZNF846, ZNF85, ZNF852, ZNF99, ZNHIT6, ZP4, ZWILCH
